Paper: PMC12509771
Gene lists read by software from the paper's tables and supplementary files (Rummagene). Names were converted to human gene symbols, whatever the organism studied; row order is not kept.

Column: mmc1.csv--Unnamed_2
Genes (800): A2M, ACTR2, ADA, ADAM10, ADAM11, ADAM12, ADAM15, ADAM17, ADAM2, ADAM23, ADAM28, ADAM29, ADAM7, ADAM9, ADCYAP1, ADIPOQ, ADM, ADM2, ADO, AGRN, AGT, AGTRAP, AHSG, AIMP1, ALB, ALCAM, AMBN, AMELX, AMELY, ANG, ANGPT1, ANGPT2, ANGPT4, ANGPTL1, ANGPTL2, ANGPTL3, ANGPTL4, ANGPTL7, ANOS1, ANXA1, ANXA2, APLN, APOA1, APOA2, APOA4, APOB, APOC2, APOC3, APOD, APOE, APOO, APP, ARF1, ARF6, ARPC5, ASIP, AVP, AZGP1, B2M, BAG6, BDNF, BGN, BMP1, BMP10, BMP15, BMP2, BMP3, BMP4, BMP5, BMP6, BMP7, BMP8A, BMP8B, BPI, BSG, BST1, BST2, BTLA, C1QA, C1QB, C3, C4A, C4B, C4BPA, C5, CADM1, CADM3, CALCA, CALCB, CALM1, CALM2, CALM3, CALR, CAMP, CCL11, CCL13, CCL14, CCL15, CCL16, CCL17, CCL18, CCL19, CCL2, CCL20, CCL21, CCL22, CCL23, CCL24, CCL25, CCL26, CCL27, CCL28, CCL3, CCL3L1, CCL4, CCL4L1, CCL5, CCL7, CCL8, CCN1, CCN2, CCN3, CCN4, CCN6, CD14, CD1D, CD200, CD200R1, CD22, CD24, CD274, CD28, CD34, CD38, CD40LG, CD47, CD48, CD52, CD55, CD58, CD59, CD5L, CD72, CD80, CD86, CD96, CD99, CDH1, CEACAM1, CEACAM16, CEACAM5, CEACAM8, CEL, CFC1, CFH, CFP, CGA, CGN, CIRBP, CKLF, CLCF1, CLEC11A, CLEC1B, CLEC2B, CLEC2D, CNMD, CNTF, CNTN1, CNTN2, CNTN3, CNTN4, CNTN6, COL10A1, COL14A1, COL17A1, COL18A1, COL19A1, COL1A1, COL1A2, COL24A1, COL2A1, COL4A1, COL4A2, COL4A3, COL4A4, COL4A5, COL4A6, COL6A1, COL6A2, COL6A3, COL6A5, COL6A6, COL9A1, COL9A2, COL9A3, COLQ, COMP, COPA, CORT, CP, CPAMD8, CRH, CRIPTO, CRISP2, CRP, CRTAM, CSF1, CSF2, CSF3, CSHL1, CTHRC1, CUBN, CX3CL1, CXCL1, CXCL10, CXCL11, CXCL12, CXCL13, CXCL14, CXCL16, CXCL2, CXCL3, CXCL5, CXCL6, CXCL8, CXCL9, CYTL1, DBP, DCN, DEFB103A, DEFB106B, DEFB4B, DKK1, DKK2, DKK3, DKK4, DLK1, DLK2, DLL1, DLL3, DLL4, DMP1, DNAJB11, DSC2, ECM1, EDIL3, EFEMP2, EFNA1, EFNA2, EFNA3, EFNA4, EFNA5, EFNB1, EFNB2, EFNB3, EGF, ENAM, ENTPD1, EPO, EREG, ERFE, ETV5, F10, F11, F11R, F12, F13A1, F2, F8, F9, FABP5, FADD, FAM3C, FAM3D, FARP2, FASLG, FAT4, FBLN1, FBLN2, FBN1, FCER2, FCN2, FGA, FGB, FGF1, FGF10, FGF11, FGF12, FGF13, FGF14, FGF16, FGF17, FGF18, FGF19, FGF2, FGF20, FGF21, FGF22, FGF23, FGF3, FGF4, FGF5, FGF6, FGF7, FGF8, FGF9, FGFR3, FGFR4, FGG, FLT3LG, FN1, FNDC5, FRS3, FSHB, FST, FSTL1, FSTL5, GAL, GAS6, GC, GCG, GDF1, GDF10, GDF11, GDF15, GDF2, GDF5, GDF9, GH1, GH2, GHRH, GHRL, GIP, GNAI2, GNAS, GNB3, GP1BA, GPC3, GPHA2, GPHB5, GPI, GREM1, GRN, GSTM2, GSTO1, GSTP1, GZMA, GZMB, HAPLN1, HAS2, HBEGF, HDC, HEBP1, HGF, HLA-A, HLA-B, HLA-C, HLA-DMA, HLA-DMB, HLA-DOB, HLA-DPA1, HLA-DPB1, HLA-DQA1, HLA-DQA2, HLA-DQB1, HLA-DQB2, HLA-DRA, HLA-DRB1, HLA-DRB3, HLA-DRB4, HLA-DRB5, HLA-E, HLA-F, HLA-G, HMGB1, HP, HPX, HRAS, HRG, HSP90AA1, HSP90B1, HSPA1A, HSPA4, HSPA8, HSPG2, IAPP, ICAM1, ICAM2, ICAM3, ICAM4, ICAM5, ICOSLG, IFNA1, IFNA2, IFNG, IFNL4, IGF1, IGF2, IGFBP4, IGFBP7, IGSF1, IGSF10, IL11, IL11RA, IL12A, IL13, IL15, IL15RA, IL16, IL18, IL1B, IL1RAPL1, IL1RN, IL2, IL21, IL22, IL23A, IL24, IL3, IL32, IL36G, IL38, IL4, IL5, IL6, IL7, IMPG2, INHA, INHBA, INHBB, INHBC, INS, INSL3, INSL5, IRAK4, ITGAV, ITGB2, ITGB3BP, ITIH2, IZUMO1, JAG1, JAG2, JAM2, JAM3, KISS1, KITLG, KL, KLK3, KMT2E, KNG1, L1CAM, LAMA1, LAMA2, LAMA3, LAMA4, LAMA5, LAMB1, LAMB2, LAMB3, LAMC1, LAMC2, LAMC3, LCK, LCN1, LCN2, LEFTY1, LEFTY2, LEP, LGALS1, LGALS3, LGALS3BP, LGALS8, LGALS9, LGI1, LGI2, LGI3, LGI4, LHB, LILRB4, LIN7C, LIPC, LIPH, LMAN1, LPA, LPL, LRIG1, LRIG2, LRP1B, LRPAP1, LRRC4B, LTA, LTB, LTBP1, LTBP3, LTF, LUM, LY86, LYZ, MADCAM1, MAML2, MATN1, MBL2, MDK, MEGF10, MELTF, MEPE, MFAP2, MFAP5, MFGE8, MFNG, MIA, MICA, MICB, MIF, MMP1, MMP12, MMP13, MMP2, MMP7, MMP9, MMRN2, MPZ, MRC1, MSMP, MTMR4, MUC1, MXRA5, MYL9, MYOC, NAMPT, NCAM1, NCR3LG1, NDP, NECTIN1, NECTIN2, NECTIN3, NECTIN4, NELL2, NFASC, NGF, NID1, NLGN1, NLGN2, NLGN3, NLGN4X, NMS, NMU, NODAL, NPB, NPPA, NPPB, NPPC, NPS, NPW, NPY, NRG1, NRG2, NRXN1, NRXN2, NRXN3, NTF3, NTF4, NTN1, NTN3, NTNG2, NTRK3, NTS, NUCB2, NXPH1, NXPH2, NXPH3, OMG, OSTN, OXT, P4HB, PAM, PCNA, PCSK1N, PCSK9, PDAP1, PDCD1LG2, PDGFA, PDGFB, PDGFC, PDGFD, PDPN, PDYN, PENK, PF4, PF4V1, PGF, PGLYRP1, PI16, PIGA, PIGF, PIP, PKM, PLA2G2A, PLAT, PLAU, PLG, PLTP, PMCH, PNOC, PODXL, PODXL2, POMC, POSTN, PPBP, PPY, PRG4, PRL, PRND, PROC, PROK2, PROS1, PRSS1, PRSS2, PRSS3, PSAP, PSEN1, PSG4, PSG5, PSG7, PSPN, PTDSS1, PTGS2, PTH, PTH2, PTHLH, PTMA, PTN, PTPN11, PTPN6, PYY, QDPR, QRFP, RARRES1, RARRES2, RBP3, RELN, REN, RETN, RGMA, RGMB, RIMS1, RIMS2, RLN2, RLN3, RNASE2, RPS19, RSPO1, RSPO2, RSPO3, RSPO4, RTN4, S100A1, S100A10, S100A12, S100A4, S100A8, S100A9, S100B, SAA1, SCEL, SCGB1A1, SCT, SCUBE2, SDC2, SECTM1, SELE, SELL, SELPLG, SEMA3A, SEMA3C, SEMA3D, SEMA3E, SEMA3F, SEMA3G, SEMA4A, SEMA4B, SEMA4C, SEMA4D, SEMA4F, SEMA4G, SEMA5A, SEMA6A, SEMA6B, SEMA7A, SERPINA1, SERPINC1, SERPINE1, SERPINE2, SERPINF1, SERPING1, SERTAD1, SFTPA1, SFTPA2, SFTPD, SHANK2, SHBG, SHH, SIRPA, SIRPB2, SIRPG, SLC6A8, SLIT1, SLIT2, SLIT3, SLITRK1, SLITRK2, SLITRK3, SLITRK5, SLITRK6, SLPI, SNCA, SNX14, SOCS2, SORBS1, SOST, SOSTDC1, SPARC, SPINT1, SPN, SPON1, SPON2, SPP1, SPTAN1, SPTBN2, SST, ST6GAL1, TAC1, TAFA4, TCN1, TCN2, TCTN1, TF, TFF2, TFF3, TFPI, TG, TGFA, TGFB1, TGFB2, TGFB3, TGM2, TGS1, THBS1, THBS2, THBS4, THPO, TIGIT, TIMP1, TIMP2, TIMP3, TLN1, TNC, TNF, TNFSF10, TNFSF11, TNFSF12, TNFSF13, TNFSF13B, TNFSF14, TNFSF18, TNFSF4, TNFSF8, TNFSF9, TNXB, TOR2A, TPH1, TSHB, TXLNA, UCN2, UCN3, VASP, VCAN, VCL, VEGFA, VEGFB, VEGFC, VEGFD, VIM, VIP, VSTM1, VTN, VWF, WIF1, WNT1, WNT11, WNT3, WNT3A, WNT4, WNT5A, WNT5B, WNT7A, WNT7B, YBX1, ZG16B, ZP3

Column: mmc1.csv--Unnamed_3
Genes (684): ABCA1, ACKR1, ACKR2, ACKR4, ACTR2, ACVR1, ACVR1B, ACVR1C, ACVR2A, ACVR2B, ACVRL1, ADAM22, ADCY1, ADCY7, ADCY8, ADCY9, ADCYAP1R1, ADGRE2, ADGRE5, ADGRG1, ADGRG5, ADGRL1, ADGRV1, ADIPOR1, ADIPOR2, ADORA1, ADORA2A, ADORA2B, ADORA3, ADRA2A, ADRA2B, ADRB2, ADRB3, AGER, AGTR1, AGTR2, ALK, ALOX5, AMFR, AMHR2, APCDD1, APLP1, APLP2, APP, AQP1, AQP6, AR, ART1, ASGR1, ASGR2, ATP5F1B, ATP6AP2, ATRN, AVPR1A, AVPR2, AXL, BAMBI, BCAM, BEX3, BMPR1A, BMPR1B, BMPR2, BOC, BTN3A2, BTN3A3, C1QBP, C3AR1, C5AR1, C5AR2, CACNA1C, CADM1, CALCR, CALCRL, CANX, CAP1, CATSPER1, CAV1, CCBE1, CCR1, CCR10, CCR2, CCR3, CCR4, CCR5, CCR6, CCR7, CCR8, CCRL2, CD151, CD163, CD180, CD19, CD1A, CD1B, CD1C, CD2, CD200, CD200R1, CD200R1L, CD22, CD226, CD244, CD247, CD28, CD300LF, CD320, CD33, CD36, CD3D, CD3G, CD4, CD40, CD44, CD46, CD47, CD5, CD53, CD6, CD63, CD68, CD69, CD7, CD72, CD74, CD79A, CD80, CD81, CD82, CD86, CD8A, CD8B, CD8B2, CD9, CD93, CD96, CD99L2, CEACAM1, CEACAM5, CELSR1, CFTR, CHL1, CHRM1, CHRM3, CLEC12A, CLEC1B, CLEC2D, CLEC4A, CLEC4M, CMKLR1, CNGA2, CNR1, CNR2, CNTNAP1, COLEC12, CR1, CR2, CRHR1, CRLF3, CRTAM, CSF1R, CSF2RA, CSF3R, CTLA4, CX3CR1, CXCR1, CXCR2, CXCR3, CXCR4, CXCR6, DAG1, DCBLD2, DCC, DCHS1, DDR1, DIP2A, DPP4, DRD2, DRD4, DSG3, DSG4, DYSF, EDNRA, EDNRB, EGFR, ENG, ENO1, EPHA1, EPHA10, EPHA2, EPHA3, EPHA4, EPHA5, EPHA6, EPHA7, EPHA8, EPHB1, EPHB2, EPHB3, EPHB4, EPHB6, EPOR, ERAP1, ERBB2, ERBB3, ERBB4, ESAM, ESR1, F2R, F2RL1, F2RL2, F2RL3, F3, FAP, FAS, FCAMR, FCER1A, FCGR2A, FCGR2B, FCGR3B, FCRL1, FCRL4, FFAR2, FGFR1, FGFR2, FGFR3, FGFR4, FGFRL1, FLOT1, FLT1, FLT3, FLT4, FPR1, FPR2, FPR3, FSHR, FZD10, FZD2, FZD3, FZD4, FZD5, FZD6, FZD7, FZD8, FZD9, GCGR, GFRA1, GFRA2, GFRA3, GHR, GJB2, GLG1, GLP1R, GLP2R, GLRA2, GP1BA, GP5, GP6, GP9, GPC1, GPC2, GPC4, GPC5, GPIHBP1, GPNMB, GPR152, GPR171, GPR20, GPR37, GPR37L1, GPR42, GPR75, GPR84, GPRC5D, GRIN2A, GRIN2B, GRIN2C, GRIN2D, GRM1, GRM3, GRM4, GRM5, GRM7, HAVCR2, HFE, HJV, HLA-DPA1, HLA-DPB1, HMMR, HRH2, HTR1B, HTR2A, HTR2C, HTR6, ICOS, IFITM1, IFNAR1, IFNAR2, IGDCC4, IGF1R, IGF2R, IL10RA, IL10RB, IL12RB2, IL17RC, IL18BP, IL1R1, IL1RAPL1, IL1RAPL2, IL20RA, IL21R, IL2RA, IL2RG, IL33R, IL36R, IL3RA, IL4R, IL6R, INSR, ITGA1, ITGA10, ITGA11, ITGA2, ITGA2B, ITGA3, ITGA4, ITGA5, ITGA6, ITGA9, ITGAL, ITGAM, ITGAV, ITGAX, ITGB1, ITGB2, ITGB3, ITGB4, ITGB5, ITGB6, ITGB7, ITGB8, JMJD6, KCNA3, KCND1, KCND2, KCNJ10, KCNJ15, KCNJ4, KCNN4, KCNQ1, KCNQ3, KCNQ5, KDR, KIDINS220, KIR2DL1, KIR2DL2, KIR2DL3, KIR2DL4, KIR2DS1, KIR2DS4, KIR3DL1, KIR3DL2, KIR3DL3, KIR3DS1, KIT, KLRB1, KLRC1, KLRC2, KLRD1, KLRF1, KLRG1, KLRG2, KLRK1, KREMEN1, LAG3, LAIR1, LAMP1, LAMP2, LDLR, LEPR, LGR4, LGR6, LHCGR, LIFR, LILRA1, LILRA3, LILRA4, LILRB1, LILRB2, LILRB3, LINGO1, LMBR1L, LPAR1, LPAR2, LPAR3, LPAR4, LPP, LRP1, LRP10, LRP11, LRP2, LRP4, LRP5, LRP6, LRP8, LRRC4, LRRC4C, LRRN3, LSR, LTBR, LVRN, LY96, LYVE1, MADCAM1, MAG, MAGED1, MC1R, MC2R, MC3R, MC4R, MC5R, MCAM, MCFD2, MERTK, MET, MFAP3L, MGRN1, MILR1, MIP, MMP24, MPIG6B, MPL, MPZL1, MRAP, MRC2, MS4A4A, MTNR1A, MTNR1B, MTTP, MUC1, MUSK, MYLK, MYLK2, NCAM2, NCR1, NCR2, NCR3, NCSTN, NECTIN1, NECTIN2, NEO1, NETO2, NGFR, NLGN1, NLGN2, NLGN3, NOTCH1, NOTCH2, NOTCH3, NOTCH4, NPR1, NPR2, NPR3, NPTN, NRCAM, NRP1, NRP2, NRXN1, NRXN2, NRXN3, NT5E, NTRK1, NTRK2, NUCLEOLIN, OGFR, OPRD1, OPRK1, OPRL1, OPRM1, ORAI2, OXTR, P2RX7, P2RY12, P2RY14, P2RY6, PARD3, PDCD1, PDCD2, PDE1A, PDE1B, PDE1C, PDGFRA, PDGFRB, PDPN, PECAM1, PHEX, PIGR, PILRA, PILRB, PLAUR, PLD1, PLD2, PLGRKT, PLPP6, PLSCR1, PLSCR4, PLXDC1, PLXDC2, PLXNA1, PLXNA2, PLXNA3, PLXNA4, PLXNB1, PLXNB2, PLXNB3, PLXNC1, PLXND1, PODXL, PRLR, PROCR, PROKR1, PROKR2, PRTG, PTGDR, PTGDR2, PTGER2, PTGER3, PTGER4, PTGIR, PTH1R, PTH2R, PTK7, PTPRA, PTPRB, PTPRC, PTPRD, PTPRF, PTPRG, PTPRJ, PTPRK, PTPRM, PTPRS, PTPRU, PTPRZ1, PVR, RACK1, RAMP1, RAMP2, RAMP3, RECK, RET, RGMB, RHAG, RHBDF2, RHBDL2, RIPK1, RNF43, ROBO1, ROBO3, ROBO4, RPSA, RTN4R, RTN4RL1, RXRA, RYK, RYR1, RYR2, S1PR1, S1PR2, S1PR3, S1PR4, S1PR5, SCARA5, SCARB1, SCARF1, SCN10A, SCN4A, SCN5A, SCN8A, SCTR, SDC1, SDC2, SDC3, SDC4, SDK2, SELL, SELP, SIGIRR, SIGLEC1, SIGLEC10, SIGLEC5, SIGLEC7, SIGLEC9, SIRPA, SIRPG, SLAMF9, SLC16A1, SLC16A7, SLC18A2, SLC1A5, SLC37A1, SLC40A1, SMAD3, SMAP1, SORL1, SORT1, SPN, ST14, STAB1, STAB2, STX1A, STX3, STX4, TBXA2R, TECTA, TEK, TFR2, TFRC, TGFBR1, TGFBR2, TGFBR3, THBD, THY1, TIE1, TIGIT, TLR1, TLR2, TLR4, TLR5, TLR6, TLR7, TLR9, TMED5, TMEM219, TMEM67, TMIGD3, TNFRSF10A, TNFRSF10B, TNFRSF10C, TNFRSF10D, TNFRSF11A, TNFRSF11B, TNFRSF12A, TNFRSF13B, TNFRSF13C, TNFRSF14, TNFRSF17, TNFRSF18, TNFRSF19, TNFRSF1A, TNFRSF1B, TNFRSF21, TNFRSF25, TNFRSF4, TNFRSF6B, TNFRSF8, TNFSF8, TPO, TRADD, TRAF2, TRAF3, TREM1, TREM2, TREML2, TRPC3, TRPC5, TRPM2, TRPM3, TRPV6, TSHR, TSPAN1, TSPAN10, TSPAN12, TSPAN14, TSPAN15, TSPAN17, TSPAN5, TYRO3, UNC5B, VASN, VIPR1, VIPR2, VLDLR, VSIG10L, XCR1
